Paper: PMC11253174
Gene lists read by software from the paper's tables and supplementary files (Rummagene). Names were converted to human gene symbols, whatever the organism studied; row order is not kept.

Column: SC-015-D4SC02554G-s001.pdf-0-C1
Genes (7): C12orf57, C3, C4A, C6, C7, C9, SUPT20H
